Paper: PMC12716497
Source: Rummagene, which extracts columns of genes from supplementary tables. Genes are given as human symbols even where the study used another organism, and not in the table's order.

Column: lupus-12-2-s002.pdf-0-Marker
Genes (10): CCR6, CD40LG, CD4, CD27, CXCR3, ICOS, CD38, IL17A, CXCR5, CD19
